Source: Rummagene, which extracts columns of genes from supplementary tables. Genes are given as human symbols even where the study used another organism, and not in the table's order.

Genes (14): XBP1, FKBP4, GATA3, RXRA, IRF2, MYC, NR3C1, FOXP3, GTF2I, TP53, PAX5, YY1, TBP, CEBPB
Column: fimmu-12-745111.nxml--node1; fimmu-12-745111.nxml--node2
Caption: protein to protein interacting network on STRING database (35) ( Figure 2B ) ( **Table 2**)  Protein to protein interacting score of FKBP4 and predicted NRF2 transcription factorsTBPTP53FKBP4NR3C1YY1MYCCEBPBFOXP3GATA3RXRAIRF2GTF2IXBP1PAX5

Paper: PMC8786807
